Paper: PMC11368688 (part 5 of 34)
Source: Rummagene, which extracts columns of genes from supplementary tables. Genes are given as human symbols even where the study used another organism, and not in the table's order.

Column: mmc3.xlsx-RPE_biological_process-Unnamed_304
Genes (79): ACSL4 AK5 ALG9 ANK2 ANXA2 ARID1B ATP6AP2 BCAS2 CAT CFL1 CLU CPPED1 CSE1L CTNNB1 CTSZ CYP1B1 DDX3X DDX46 DHCR24 DPP7 EEF2 EIF5 ETFB FKBP1A GPC1 HPRT1 HSP90AB1 IDUA IGSF8 KRT18 LAMB1 LIMS1 MYLK NAXE NDUFB8 NEXN NME1 NME1-NME2 NR2C2 NUDT5 NUP107 NUP133 OPCML PDCD4 PDGFRB PDXP PKM PLAA PLXNA1 PLXNB2 PLXNB3 POGLUT2 PRDX6 PRKCD PTGIS PTK7 PYCR2 RAB5B RAP1GDS1 RFLNB RNMT S100A13 SARS2 SERPINB6 SERPINF1 SNRPA1 SUPT16H TBL2 THBS1 TNFRSF14 TRAM1 TRIOBP UBAC2 UQCRQ VPS4A WASL WTAP XRCC6 YWHAE

Column: mmc3.xlsx-RPE_biological_process-Unnamed_305
Genes (78): ABCD1 ABHD14B ADAM10 AGPAT2 ANXA2 ARPP19 ATP6V0A1 BIN1 C3 CDC42EP4 CERS1 CKAP5 CLTA CTNNBL1 CUL3 DCLK1 DKC1 DNM1L DPM1 DSC2 DSP DVL3 ELAVL1 EPHB3 EPS15 GMPPB GPAA1 GPX4 HSP90AB1 IDH3A IMPDH2 IPO9 JUP KDM1A KRAS LGALS3 LOXL1 LSS MAGI2 MATR3 MCCC2 NAGK NASP NDUFB6 NDUFB8 PCSK6 PDLIM7 PGM2 PLD1 PMVK POR PPP1R9B PPP3CB PRPF19 PSME2 PTPN11 PTPRK PYCR2 PYGL RAB35 RAB5B RHBDD1 RPTOR S100A7 SLC35B2 SPCS2 SRCIN1 STMN1 SYNE2 TAPT1 TMED2 TRA2B TUBB VPS13C WARS1 WASL XRN2 YWHAH

Column: mmc3.xlsx-RPE_biological_process-Unnamed_307
Genes (79): ABCA2 AGK AP2A2 ATP1B1 ATP6V0A1 CAMSAP3 CD47 CDC50A CDC5L CDC73 COL18A1 CRKL CTSH DAB2IP DYNC1LI2 EEF2 EFR3B ELN FARP1 FLNA FN1 G6PD GJA1 GTF3C5 GYG1 HNRNPA1 HNRNPA2B1 HNRNPD HNRNPH1 HNRNPL HSPB1 IDH1 MAGT1 MAN2A1 MARK2 MGLL MOSPD2 MRPS9 MVP NAT10 NEXN NME1 NME1-NME2 NPEPPS NUDT21 NUP54 NUP62 OC90 PABPN1 PFKP PFN1 PLCD1 POLR2A PPA2 PRDX2 PRELP PYGB QKI RAB2A RAB35 RAB38 RPL31 RPRD2 RRBP1 SAR1B SCRIB SEMA3B SIN3A SLC12A2 SNX27 SRSF10 SURF4 TGFB1I1 THOC1 TPD52L1 USP9X WDR1 XRCC5 YWHAB

Column: mmc3.xlsx-RPE_biological_process-Unnamed_308
Genes (77): ACTN1 ACTR1A ADAR ADSS2 ALDOA ALYREF ARF5 BIN1 CACNA2D1 CAMK2B CDK5RAP3 COX5B CREB1 CSE1L CTNNB1 CTSZ CYRIB DBNL DCTD DHX9 DKC1 DNASE1L1 DYNLL1 ECI1 EXOSC2 FAF2 FARP1 FASTKD4 FN1 GNAI1 GTF3C4 HDAC1 HLA-A HNRNPU ILF2 KDSR LIG3 LLGL1 MYO1C MYO7A NDUFA7 NUCB1 NUP155 OSTF1 PAF1 PARP1 PARVA PFAS PFKM PIAS1 PRDX1 PRELP PSMC5 PSME1 PTDSS1 RAB10 RIDA RTN4 SART3 SCARB2 SERPINB9 SGTA SLC35B2 SLC4A4 SNRNP70 SPTAN1 SRRT SRSF1 SRSF9 SSR1 STXBP1 SYNGR1 SYT17 THBS1 THOC1 TPM1 VDAC1

Column: mmc3.xlsx-RPE_biological_process-Unnamed_309
Genes (79): ADAR ADNP AHCY ALDH3A2 AP1M1 AP2A1 BCAT1 CCAR2 CD151 CD47 CDC50A CFL1 CNP COL5A1 CSTF2 CTNNB1 CXADR DDB1 DDX41 DNAJC3 ENO2 EXOSC6 FLNA FUCA2 GDPD5 GFPT1 GPS1 GRPEL1 GSK3A HNRNPL HSP90AA1 HVCN1 IARS2 IGF2R IL33 ITGA6 LTBP2 MAP4 MAPK3 MAPRE3 MCCC1 ME1 MGP MYEF2 NDUFAF1 NIBAN2 NUP54 PALLD PCNA PDGFRB PFKM PIP4K2C POLR1C PPM1A PPP1R9B PREB PRKCD PTBP1 PTGES3 PTGR1 QPRT RBM4 SERPINA3 SGTA SHMT2 SNX27 SPCS2 SRC SRSF1 STXBP1 TBCD TGFB2 THOC2 TSFM TUBB4B VAT1L VPS4A WARS1 ZC3H14

Column: mmc3.xlsx-RPE_biological_process-Unnamed_310
Genes (80): ACAT2 ADAM10 ALDH3A2 ANXA6 ATP5PB ATP6V1H ATP8A1 BST2 CA2 CAP2 CARS1 CNN2 CPT1A CSTF3 CYP1B1 CYP27A1 DCAF1 DDX39B DEK EIF3B FASN GFRA2 GLO1 GMPR2 GPX1 GPX4 H1-0 HNRNPD HSP90AA1 IGF2R IQSEC1 MFN2 MSN NME1-NME2 NR2C2 NUP155 NUP37 PDK1 PDLIM7 PEBP1 PGAM1 PLRG1 PLXND1 PRDX6 PSMF1 PTK2B RAB11FIP1 RAB14 RALA RCC1 RNH1 RPRD2 RTCA RTN4 SCARB2 SDCBP SEC63 SET SF3A3 SGTA SIN3A SLC12A2 SMPD4 SPTAN1 STS SYMPK TCIRG1 TFPI2 TGFB1I1 TGFB2 TNFRSF14 TPM1 TPR TPRN TRAM1 TRAPPC1 WARS1 WASL XRCC6 YWHAE

Column: mmc3.xlsx-RPE_biological_process-Unnamed_311
Genes (80): ABCD1 AKR1B1 ALDH1L2 ALDOA ARF5 ATP6V0A1 ATP6V1H BCAS2 CAPZA1 CAST CAT CAV1 CDC37 CDC42EP4 CDH3 CPNE1 CPPED1 CPSF1 CREB1 CST3 CSTF2 CYB5R1 DAG1 DHX9 DUT ECHS1 ERH ETFB FLNA GALK1 GDI1 GDPD5 GOLGA2 GOLGA4 GPX4 GRPEL1 HDAC1 HDAC2 HIP1 HSPA4 HSPB1 HVCN1 IK IPO5 JUP MAPRE3 MTOR MYH10 NAMPT NFIX NIBAN2 NME1-NME2 NUP107 P2RX4 PADI2 PCSK6 PGM1 PLD1 PPIG PPP1R9B PPT1 PREB PRKDC PTBP1 PUF60 ROMO1 SCD5 SCRIB SF3B6 SLC27A2 SLC35F6 SRSF3 SYT17 TCIRG1 TMED2 TMED5 TMEM106B TRIM28 UQCRFS1 VAMP3

Column: mmc3.xlsx-RPE_biological_process-Unnamed_312
Genes (78): ACSF2 ACSS1 AEBP1 ANP32A ANXA2 ARPP19 ASH2L CACNA2D1 CAVIN1 CCN2 CELF1 CLTA COL4A2 DDT DKC1 EFEMP1 ETFB FBLN5 FRZB FUS FXR1 GAPDH GNAS GNL3 GOLGA4 GPC1 GSK3A GSTP1 H6PD HLA-B HLA-C IGFBP5 ILK LAMB2 LIPG LRPPRC MACF1 MAGT1 MFN2 MLYCD NIT2 NSDHL P2RX4 PDHB PDS5B PGM2 PLA2G15 PLXNB3 PMPCA PPA1 PRMT5 QPRT RAB10 RBM26 RFC1 SCRIB SGCD SLC27A2 SLC2A3 SPTBN2 SRC SRP14 SRSF4 TAP2 TARS2 TCIRG1 TFRC TMED10 TUBB TYR UGGT1 USP14 VAMP3 WARS1 WBP11 YWHAH YWHAZ ZFYVE16

Column: mmc3.xlsx-RPE_biological_process-Unnamed_313
Genes (80): ACSL4 ACTN1 ADNP ADSS2 ANK2 ANXA2 ARL3 ATAD1 CAMK2D CAT CDC5L CKAP5 CRB2 CTSH CUX1 CYC1 DAB2IP DDX3X DEK F11R FDFT1 FTL FUBP1 GFPT1 GMFB GPC1 GPD2 HLA-C HMGA1 HNRNPA2B1 HSP90AB1 HSPG2 LGALS3 LIMS1 LONP1 MAT2A MFN2 MSN NCBP3 NPC1 NUP133 NUP155 NUP54 NUP88 PAFAH1B1 PAK2 PARK7 PGM2 PHGDH PMPCB POGLUT1 PRKCD PRPF4 PRPS2 PTPN11 RAB2A RBBP5 SEC61A1 SEMA4B SERPINB6 SFPQ SLC27A2 SLC2A3 SMC3 SUPT4H1 TAGLN2 TBL1XR1 TFPI2 THOC1 TUBB3 UBE2L3 UNC13D UQCRC2 VAC14 WARS1 WDR5 XRCC6 YARS1 YWHAB ZC3H11A

Column: mmc3.xlsx-RPE_biological_process-Unnamed_314
Genes (78): AARS1 ABI2 ACO1 ADAR AP2A1 ARFGAP1 ATP13A1 CAD CAPN1 CAV1 CKAP4 CLTA CSE1L DAG1 DCTN1 DDAH2 DDX5 DES DHCR24 DNM1L DPP7 EIF4A3 EXOSC2 FN1 FUBP3 FUCA2 GALNT2 GFPT1 GPX1 GYG1 HNRNPK HNRNPR ILK KIRREL1 LIPG LLGL1 MAVS ME1 MTOR NFIX NRP2 NUP133 PAICS PDGFRB PIP4K2C PLAA PLGRKT PPP2CB PPP3CB PRKCD PSMD3 PTN PTPN11 QKI RAB38 RAB5B RANBP1 RDH10 RNMT RPL26 S100A13 SCAI SCARB2 SERPINF1 SIRPA SNAP23 SRCIN1 SRP14 STXBP1 TARDBP TBCA TMED1 TOP2B TPM1 UBE2K VCL XRCC5 ZCCHC8

Column: mmc3.xlsx-RPE_biological_process-Unnamed_315
Genes (75): ADD1 ADSS2 AGPAT2 ANXA3 APRT BCKDHA BDH2 BSCL2 CAMK2D CDK11B CERS1 CHERP CRMP1 CSTF2 CTBP2 DCN DUSP3 DYNLL1 EIF4G2 ENTPD8 EPHB2 FKBP1A GRPEL1 GSTO1 GUK1 HACD3 HNRNPK HSPG2 ITGA7 KRT19 LAMA2 LMAN1 MAVS MBOAT7 MOG MT-ND1 MYH10 NCBP1 OSTF1 PLXNB3 PNPLA6 PPIH PPP1R9A PPP3CB PPP5C PRPS2 PTK2B PTN PTPRF QKI RBM25 RIDA S100A7 S100A9 SEC61A1 SGTA SHMT1 SNAP29 SPCS2 SPINT1 SRSF3 SSR1 SYT17 TBCD TIMM44 TLN1 TMED1 TMED2 TTC7A UAP1L1 UBE2K UQCRC2 VPS13C WDR5 XRCC6

Column: mmc3.xlsx-RPE_biological_process-Unnamed_316
Genes (77): ABCD3 ACAD9 ACSL4 ADD3 ADSS2 ALDOA ANXA1 AP2A1 ATP1A3 ATP6AP2 ATP6V1H BCKDK CAMK2A CREB1 DPYSL3 EIF4A3 ELOB FABP5 FAF2 FERMT2 GSK3A GTF2I HSP90AB1 HTATSF1 HTRA1 HVCN1 IARS2 IMPA1 IPO5 ITM2C KDM1A MAGT1 MDK MRTO4 MT-ND4 MTOR NCBP1 NDUFB4 NOS1AP NUP214 NUP62 P2RX4 PAFAH1B2 PAICS PARP1 PHC2 PPP1R10 PPP1R9A PPP5C PSMA6 PSMB6 RAB38 RALB RAMAC RAP2A RFC4 RHOB RPL6 RPS16 S100A9 SCARB2 SERPINA3 SF3A3 SLC25A1 SLC2A3 SNAP29 SRSF4 STXBP2 SUGT1 SUPT6H SURF4 TCIRG1 THOC2 TUBB4B UBE2N WFS1 YWHAE

Column: mmc3.xlsx-RPE_biological_process-Unnamed_317
Genes (79): ACAT2 ALDH5A1 ALDOA ANXA1 ANXA3 AP1M1 ATP6V0A1 ATP6V1C2 BAG2 C3 CCDC47 CDK5RAP3 CELF2 CLTB CMPK1 CNTN1 COL1A2 CST3 CTNNB1 CTR9 CTSC DCTN2 DSP EGFR EPB41L3 ERLIN1 GOT1 HNRNPK IARS2 IGF2R ILF2 INPP5K KIRREL1 LMOD1 MACF1 MAP4 MAPK3 MIF MVP MYEF2 MYH9 NAT10 NME1-NME2 NUP160 OXCT1 P2RX4 PDCD6IP POGLUT2 PPP1R9B PPT1 PRDX6 PRMT5 PTPN11 PTPRM RAB14 RFC2 SFPQ SLC27A2 SLC3A2 SMARCE1 SNX4 SPTAN1 SRSF3 SSR1 STT3A SV2A TFRC TGFB2 THOC1 THOC2 TIMM44 TMED2 TRIOBP UAP1L1 UBXN4 UQCRC1 USP14 VASP YBX3

Column: mmc3.xlsx-RPE_biological_process-Unnamed_318
Genes (80): ABCA7 ACADM ACAT2 ALDH1L1 ATP6V1D CAMK2B CD47 CLTC COL14A1 CRAT CREB1 CSRP1 CST3 CUX1 DDX18 DDX5 DHX16 DLD DNASE1L1 DPYSL3 ECHS1 FAF2 FKBP4 FLRT3 GAPDH GDI2 GSTP1 GTF3C5 HNRNPC HSPB1 IDH1 IGF2BP3 INPP5K JUP MAGI2 MAP2K2 MAPK1 MTOR MYH14 MYO1C NAXE NMNAT1 NOG NONO NOS1AP NPEPPS NSFL1C NUMB NUP153 PARP1 PCNA PIK3C2A PLD1 PLXNB2 PPP5C PSMA7 RAB10 RAP2A RHOB ROMO1 RRAS SART1 SCRIB SF3A1 SMARCA4 SRP14 SRSF4 STXBP1 SYMPK SYNE2 TAPT1 TFRC TGFB1I1 TPR UGDH VAPB VPS54 XPO7 XRN2 YBX3

Column: mmc3.xlsx-RPE_biological_process-Unnamed_319
Genes (77): ABCA2 ACTN4 ALDOC ARL2 ATAD3A ATP2B2 ATP6V1C2 CACYBP CAPZA1 CAVIN1 CEND1 CFL2 CISD2 CRKL DAB2IP DCAF1 DCPS ECHS1 EXOSC10 F11R FDXR FLNA GLG1 GMFB GSTP1 GTF3C4 HMGCL IPO7 LAMA5 LCMT1 LTBP2 MAPK3 MDK MOSPD2 MYH9 NANS NFIC NIT2 NUP37 NUP54 NUP93 PABPN1 PARK7 PARP1 PDCD4 PDIA5 PGAM1 PKM PLPP3 PPT1 PRPF4 PSMD5 PSPC1 PTPRM RAB5A RALA RPL37A RPS16 SART3 SCD5 SCPEP1 SFRP5 SIN3A SNRPD3 SRC SRSF5 SRSF9 STIM1 STMN1 TARS2 TCOF1 TFRC TGFB2 THOC2 TPM2 UQCRC2 YWHAZ

Column: mmc3.xlsx-RPE_biological_process-Unnamed_320
Genes (79): ABCB7 ABCD1 ACSS1 AGRN ALYREF ANXA2 ATP8A1 CCN2 CDC73 CTNNB1 CUX1 CYB5R1 CYP1B1 DCTN1 DDX23 DDX3X DNM1L EIF4A3 FARSA FN1 GAPDH GFUS GPM6A HNRNPR HSP90AB1 HSPB1 IGFBP5 ILK INPP5K IQGAP1 KRT1 KRT16 KRT6A MAN2B1 MANBA MARK2 MIF MLYCD NCBP1 NDUFB7 NDUFS3 NRP2 OPCML PCYOX1L PGAM1 PGM1 PHGDH POLR1C PPP1R12C PRKCD PRNP PYGL RAB14 RABGGTA RABL3 RBM15B RPS8 RRBP1 RTCB SCARB2 SDCBP SHANK2 SLK SMARCA4 SMC1A SNRNP40 SYMPK TARS2 TECR TGFB2 TPM1 TRAM1 TRIM28 VAMP3 VAPB VPS54 XRCC6 XRN2 ZMYND8

Column: mmc3.xlsx-RPE_biological_process-Unnamed_321
Genes (82): ACAD9 ALDOA ARHGDIA ARID1B ARL2 ATP1B1 ATP6V1A ATP6V1D BST2 CACYBP CAMSAP3 CAPG CCT5 CDH3 CPPED1 CYC1 DDX3X DEK DHX9 EHD1 EPB41 EPHB3 ERLIN2 F11R FARP1 FKBP4 FLNA GRPEL1 GSTO1 GTF3C3 HNRNPC HNRNPM HSD17B14 IAH1 IMPDH2 INSR LIG3 MACROH2A1 MAPK1 MATN2 ME1 MIF MSN MYH10 NAPRT NCBP1 NENF NFIC NUP210 NUTF2 PADI2 PARP1 PGM1 PHF5A PHGDH PPP1R10 PPP5C PRPF8 PRPS1 PTK2B RAB5A RAB5B RBM4 RHOBTB3 SARDH SERPINB9 SF1 SIRPA SPCS3 SYT17 TAP1 TECR THBS1 TIMM44 TMED2 TMEM38A TSPAN14 TSPAN6 USP5 WDR5 WFS1 YWHAH

Column: mmc3.xlsx-RPE_biological_process-Unnamed_322
Genes (82): ACTR1A ANXA2 AP1M1 ASS1 ATP5PB ATP6V1B2 BSG CCN2 CLIC1 CLTC CTSC CUL3 DBNL DCLK1 DDR2 DDX42 DSC2 ELN EMILIN1 EXOSC6 FASN FASTKD5 FKBP4 GFUS GLUD1 GNAS GPX1 GSTO1 GYS1 HACL2 HNRNPH3 HSPB1 IRF2BPL ITGA6 KDM1A LRPPRC MAPK1 MAPRE3 MBP ME1 MLYCD MRTO4 MTOR MVP MYBBP1A MYH10 MYH9 NDUFB4 NFIX NUP160 NUP88 PCNA PDLIM7 PGM2 PMPCB POR PPCS PPP1R9B PSIP1 PSMB6 PSMD5 PTPRK PYGB RABL3 RALA RHOB RPL30 RPLP2 SGTA SLC30A1 SLC35F6 SRC SUPT16H TCIRG1 TNFRSF14 TPR TRIM28 USP39 VPS4A WDR1 WDR33 YWHAE

Column: mmc3.xlsx-RPE_biological_process-Unnamed_323
Genes (81): ABCD3 AGRN AKAP12 ANXA2 APEX1 ATP6V1A ATP6V1C2 CAMK2A CCAR1 CCN2 CD9 CDC37 CNN3 CREB1 CSTA CSTF2 CTSZ CYBRD1 DCPS DDX3X EHD1 EI24 EIF5 GOLGA4 GOT1 GSTO1 HLA-A HLA-B HLA-C HNRNPK HSD17B4 HSP90AB1 HVCN1 IDH1 IGFBP5 IPO7 ITGA3 KIRREL1 KRAS LGALS3 LIN7C LSM4 MACF1 MAGI2 MAGT1 MIF NAPRT NASP NEXN NIBAN1 NUCKS1 NUP58 PALLD PEBP1 PPA1 PPP1CA PRDM16 PRKDC PRPF19 PSIP1 PTPRA PTPRK RAB2A RBBP5 RFC5 RPS16 SEC22B SLC25A1 SLC27A2 SMPDL3B SORBS3 SOSTDC1 TAGLN2 TIAL1 UBR5 UQCRC1 VPS26B WDR33 YWHAH YWHAQ ZMYM2

Column: mmc3.xlsx-RPE_biological_process-Unnamed_324
Genes (80): ABCD3 ACAD8 ACADM AK1 ANK3 ANXA1 ATP1B1 ATP6V1B2 CARS1 CEBPB CELSR2 CLU CNDP2 CRKL CSE1L DCN DCTN1 DDX17 DHX16 DLD DPP7 EPHB2 F11R FSCN1 GFAP GFRA2 GJA1 GOT1 GPC1 GPX1 HSP90AA1 IGF2R ILF2 IPO5 KRT18 LAMC1 LTA4H MAGI2 MAPK1 MDK ME1 MYO1C NAPRT NUDT5 NUP210 NUP54 NUP58 NXF1 OXCT1 PABPN1 PDLIM5 PDXP PGK1 PGRMC1 PLCD1 PMPCB PMVK PPP1R7 PRPF6 PRPS2 PSMD3 PSME2 PTBP1 RAB33A RNMT RPL31 S100A13 SLC25A12 SMCHD1 SPTAN1 SRP14 SUPT5H TARDBP TGFB2 TIPRL UGDH VPS54 XPO7 XRCC5 YKT6

Column: mmc3.xlsx-RPE_biological_process-Unnamed_325
Genes (83): ACADM AGPAT2 ANXA6 AP2B1 ATP2B1 ATP6AP1 CAPZA1 CCN2 CD47 CD9 CDK5RAP3 CPSF6 CRYAB CSTF1 CTR9 CTSH CTSZ CUL1 CUL3 CXADR DDR2 DUT DYNLL1 EEF2 EFR3B EIF4A2 EXOSC10 FHL2 FTL GAPDH GLO1 GOT1 HDAC2 HNRNPK IGF2BP3 LAMA5 LIN7C MAN2B1 MOCS1 MTHFD1 NCAM1 NCBP3 NDRG1 NME1 NUP107 PDXP PFN2 PIK3C2A PKM PKP2 PLPP3 PRPF3 PSMD5 PTDSS1 PTGIS PTK2B PTPRK PYGL QDPR RAB5A RBM4 RFC5 RHBDD1 RHOB RPS16 S100A7 S100A9 SCARB2 SFPQ SRC SUGP2 SUPT5H SYT17 TFAM TFRC THOC1 UQCRC2 VCL VPS26B VPS4A WDR5 XRCC5 YWHAQ

Column: mmc3.xlsx-RPE_biological_process-Unnamed_326
Genes (83): ACADM ADSS1 ANK3 ANXA3 AP2A1 APP ARFGEF2 ATP6V1D C3 CCN2 CD47 CDK5RAP3 CKAP4 CREB1 CST3 CTSH DAG1 DCLK1 DPM1 DYNLL1 EIF4A3 EXOSC8 F11R FLNA FN1 GDI1 GLG1 GMPR2 GPI GSS HNRNPU HVCN1 IQSEC1 ITGA6 LNPK MAP4 MAPK1 MARK2 MMP14 MTHFD1 NANS NME1-NME2 NPC1 NUDT5 NUP210 NUP62 PAF1 PAFAH1B2 PGAM1 PLIN3 PPP1R10 PRPF6 PSMD3 RAB35 RABL3 RCC1 RFC1 RHBDD1 RTN4 S100A6 S100A9 SCAI SEMA3B SERPINA3 SNRNP70 SORBS3 SPCS2 SPTBN2 SRPRA SRSF1 TALDO1 TGFB2 TLN1 TMOD1 TRAPPC8 TSPAN14 UFL1 USP14 USP5 XPO7 XRCC6 XRN2 YARS1

Column: mmc3.xlsx-RPE_biological_process-Unnamed_327
Genes (83): ADAR ADO AHCY ANXA1 AP1G1 APEX1 APRT ATP6V1A CACNA2D1 CHERP CKAP5 CMPK1 COL18A1 CREB1 CYB5R1 DAB2IP DDAH1 DES DYNLL1 ECHDC1 EFR3A EGFR EIF4A3 EXOSC6 GDPD5 GNAQ GOT1 GRPEL1 GSTP1 GTF2I HLA-B HNRNPL HNRNPUL1 HSP90AA1 HTATSF1 IMPDH2 KRT17 LAMA5 LTBP1 ME1 MGLL MSN MTA1 MTHFD1 MTREX MYO1C NDUFA9 NDUFB7 NFS1 NME1-NME2 NUP98 PAF1 PARP1 PGAM1 PGM1 PGM2 PI4KA PICALM PIN1 PLP1 PLXNA1 POLR2E RANBP2 RBM42 S100A9 SDCBP SF1 SNRNP70 SRCIN1 SRSF9 STXBP2 SURF4 SV2A TARDBP TARS1 TFAM TXNL4A UNC13D VPS26B WASL WNT2B XRCC6 YWHAE

Column: mmc3.xlsx-RPE_biological_process-Unnamed_328
Genes (82): ABCA7 ACSL4 AP1G1 ASS1 ATP6AP1 ATP6AP2 ATP6V1B2 BIN1 CCN2 CDC50A CPSF6 CREB1 CROCC CUL3 CYB5R2 DAB2IP DAG1 DNASE1L1 ELMO2 FASTKD5 FIP1L1 G6PD GJA1 GLRX3 GMPR2 GNAS GSS GSTO1 HMGA1 HNRNPA3 HNRNPL HSP90AA1 HSPB1 HYDIN IDH3G IFITM3 JUP KRT2 LANCL1 LNPEP MCCC1 MTOR MYL9 NAPRT NCBP1 NUP153 NUP160 NUP210 OGDHL PABPN1 PACSIN1 PC PGM1 POLR2A PREB PRKAR2A PSMD5 PTPRF RAB5B RAB6B RAP2A RNMT RPA1 RTN4IP1 S100A7 SARDH SCRIB SERPINA1 SF3A2 SF3B4 SH3GLB1 SLC25A22 SMARCA4 SPTAN1 SUPT5H TBCD TECR TGFB2 THBS1 TIMM44 UCHL1 YKT6

Column: mmc3.xlsx-RPE_biological_process-Unnamed_329
Genes (79): ABCD1 ACTN1 ALDOC ANK2 ANXA1 AP1S2 ASS1 ATP6AP1 C2CD5 C3 CBX3 CPT1A CTSZ DBNL DCTN1 DDX39B DDX3X DHCR24 DSP EFR3A FLNA FOLR1 GPI GTF2I HMGCL HNRNPU LIN7C LMOD1 LONP2 LRPPRC LYZ MAN2A1 MAPK1 MATR3 MFN2 NCEH1 NDUFS1 NDUFV1 NFIC NIT2 NME1 NONO NUP155 P2RX4 PCNA PDCD4 PIAS1 PLXNB3 PPP1R9A PPT1 PRKDC PRPS1 PSAT1 PSIP1 PSME2 PTPN11 RAB10 RHOB S100A9 SARDH SARS2 SEMA3B SGTA SLK SMARCC2 SNRNP200 SNX12 SORBS2 SRRT STXBP1 SUPT4H1 TAGLN2 TIMP3 UFL1 VCL VPS4A WDR24 YWHAE YWHAZ

Column: mmc3.xlsx-RPE_biological_process-Unnamed_330
Genes (81): ABCD1 ACTN1 AGL ANK3 AP2A1 ARL3 ASS1 ATP1A3 ATP6AP1 ATP6V1C2 CAPN1 CDC37 CDC5L CTR9 CTSH CUL3 CUX1 DCAF1 DDX39B DDX5 FLG FLNA GAP43 GDI2 GLYR1 GOT1 GSPT1 HLA-A IGF1R KPNB1 MANBA MFN2 MIF MTOR NAGK NDRG1 NDUFB10 NIBAN2 NUDT4 NUP133 NUP153 NUP205 NUP54 PAFAH1B3 PALS1 PDLIM7 PGAM1 PHGDH PLA2G15 PLXNB2 PPA1 PPCS PRKCD PTN RAB33A RANBP2 RBM26 RFC4 RNMT RPA1 RPL18 RPS8 RTN4 S100A13 SDHB SERPINB9 SIRPA SLC25A1 SSRP1 STBD1 STXBP2 SUPT5H SYMPK TCIRG1 TCP1 TJP1 TOLLIP TPM2 TPR XRN2 ZC3H14

Column: mmc3.xlsx-RPE_biological_process-Unnamed_331
Genes (81): AGRN AK1 AMFR APPL1 ASS1 BST2 CAPN2 CAT CD47 CNTN1 COX7A2 CPSF1 CSTA CTSC DBNL DDAH2 DDR2 DDX17 DNM1L DVL3 FARSB GDA GLS GNAS GPX1 GSK3A HK1 HMGA1 IL33 IPO5 IQGAP1 JUP MAGT1 MAPK1 MDK MOSPD2 MTHFD1L MTOR NAMPT NCBP3 NIPBL NMNAT1 NUP133 NUP214 NUP37 PAF1 PAFAH1B2 PDGFRB PDIA5 PDXP PGK1 PGM1 PLA2G15 PPP5C PRKCD PRPF19 PRPS1 PSMF1 PTGR2 RAB14 RAB6B RPS8 S100A7 SARS2 SCARB2 SCRIB SERPINA1 SF3A2 SIN3A SLC27A2 SPINT1 SRSF1 STT3A SV2A TXNL4A UBA2 UGP2 VPS26B VPS4A VPS54 WNT2B

Column: mmc3.xlsx-RPE_biological_process-Unnamed_332
Genes (81): ACSL4 ADH5 ALKBH5 ANK2 AP1M1 ARHGDIA CAND1 CAST CCN2 CDC5L CDIPT CLTA CRISPLD1 DBNL DKC1 DSP EIF4A3 EPB41L3 FLNA FUCA2 GBP1 GJA1 GLG1 GLO1 GNAS GRPEL1 GSK3A HNRNPU IL33 ILF2 ILF3 KPNB1 KRT8 LONP2 LTA4H MACF1 MAP2K4 MOCS1 MYH9 MYO1C NAGK NUMB NUP58 PADI2 PARP1 PFKL PLBD1 PLOD3 PLPP3 PLXND1 POLR2E PPA1 PPP1CA PPP3CB PRKAR2A PRKCD PSAT1 PTK7 PYGL RAB33A RAB5A RPL6 RRAS S100A9 SART3 SDCBP SF3A1 SHMT1 SMU1 SRC STRA6 TBCB TCOF1 TFPI2 TGFB1I1 THOC1 TRIM28 TSN UBA1 VMA12 VPS13C

Column: mmc3.xlsx-RPE_biological_process-Unnamed_333
Genes (82): ABCE1 ACOT7 AGPAT2 AKAP8L ALDOA ANP32A AP2M1 APP ATP8A1 AZGP1 BASP1 CAT CAV1 CBX8 CCAR1 CD47 CHADL CPT1A CTR9 CTSH CYP1B1 DDAH1 DEK DNAJC3 DPYSL3 EXOSC8 FUS GPI GSK3A GSTO1 HLA-C HNRNPU HSP90AB1 IDH1 IPO5 ITGA3 KDM3B KRR1 KRT6A LMOD1 MIF MTHFD1 MTHFD1L NAMPT NDUFS6 NUP205 NUP62 P2RX4 PFDN2 PFKL PGAM1 PGK1 PIN1 PLGRKT PNPO POLR2A POR PPA1 PREB PRMT5 PTPRM RAB35 RABL3 RBM15B RFC5 RPL7 SEC61A1 SEH1L SIN3A SMARCA1 SNRPD3 SRSF1 SRSF4 SV2A TGFB1I1 TMED2 TP53BP1 TPM1 USP14 WDR1 YARS1 YWHAZ

Column: mmc3.xlsx-RPE_biological_process-Unnamed_334
Genes (82): ABCA2 ADNP ADO AKAP12 AKAP8L ALDOC ANXA1 AP2M1 APEX1 APPL1 APRT ARFGEF2 ARL3 ASH2L ASS1 ATP6AP1 ATP6V1A BCKDHA CD9 CDC50A CPPED1 CYRIB DHRS3 DHX9 DIPK2A DNASE1L1 DPP7 DUSP3 GBA2 GBE1 GLO1 GSTM2 HNRNPUL1 HSP90AB1 HSPB1 IMPA1 KHSRP KTN1 LAMB1 LGALS3 MAN2B1 MAP1B MAPK3 MSN MVP NDUFB9 NDUFV2 NES NUP88 PARK7 PARP1 PLOD3 PLPP3 POLR2E PPP2CB PSME2 RAB14 RAB18 RAB38 RANBP2 RER1 RHOBTB3 RPS8 RTCB SAE1 SCAF4 SDCBP SHANK2 SLC27A2 SRRT SRSF9 THOC1 THY1 TIMP3 TPR UGDH VAC14 VAMP3 WDR24 WDR5 YARS1 ZMYND8

Column: mmc3.xlsx-RPE_biological_process-Unnamed_335
Genes (82): ADAR ADPRS AGL AGPAT2 ALKBH5 ATP6V1G1 AZGP1 BAX CAPN1 CCN2 CD151 CDH3 CLTA CRK CST3 CTNNB1 CTSZ CXADR DDX5 DEK ECHDC3 EGFR ELAVL1 FARP1 FARSA FDFT1 FLNA FOXK1 FSCN1 FTL GOLGA2 GSK3A HNRNPA3 HSP90AB1 ILK KPNB1 LIG3 LOXL1 MACROH2A1 MAP2K4 MTREX MYOF NDUFC2 NFS1 NUP133 OGDHL PABPN1 PDHX PGM2 PHF5A PIAS1 PKM POLR1C POLR2A POR PPA2 PPP1R9B PREB PSMB6 PSME1 PTGES3 PTPN11 RAB5B RAB6B RALB RPL26 S100A9 SERPINB6 SERPINF1 SLC2A3 SLC30A7 SLC7A5 SMARCC2 SPTAN1 SRP14 SSR1 TGFB2 TSPAN14 TTR WASL WFS1 YARS1

Column: mmc3.xlsx-RPE_biological_process-Unnamed_336
Genes (82): ABCA2 ABCD1 ACADS ADO APP ARFGEF2 ARID1B ARL3 ATP6V1B2 AZGP1 BAX BST2 C4A CCNA2 CD9 CDC73 CKAP4 CTSC CTSH DDX39B DUSP3 EHD1 EIF2B1 FAF2 FARSB FBN2 GALM GCN1 GLG1 GOT1 GPC1 GSTP1 HAAO HARS2 HDAC2 HMGCL HSPG2 IGF1R KDM1A KRT18 LLGL1 LONP2 LTA4H MACROH2A2 MYLK NAMPT NCBP1 NDUFA12 NDUFA5 NFIX NR2C2 NUP35 PAFAH1B1 PAFAH1B2 PCNA PFDN2 PGAM1 PLOD3 PLP1 PPP1R9B PSME2 PTK2B PTN PTPRF RIDA RPL27 S100A10 S100A13 SAR1B SEH1L SET SLC23A2 SRRT STBD1 STXBP1 SUPT16H THOC2 TRAM1 TUBB3 UQCRC2 VPS13C XRCC5

Column: mmc3.xlsx-RPE_biological_process-Unnamed_337
Genes (78): ABCD1 ABCE1 AP2M1 APP APRT ARID1A ATOX1 CA2 CAMK2A CAPN2 CD151 CLTC CPSF1 CUL3 DBNL DDR2 DDX3X DKC1 EHD1 EIF4A3 EIF5 ELOB EXOSC6 F11R GAPDH GNAS HDAC2 HNRNPA1 HYDIN IPO5 IQGAP2 LGALS3 LIN7C LTBP2 MAGI2 MAP4 MYH10 MYO7A NDUFB1 NDUFV1 NIBAN2 NPC1 NUP133 NUP205 NUP62 NUTF2 OGDHL PADI2 PAF1 PCDH7 PDHA1 PEPD PFN1 PGM1 PHC2 PNPO POGLUT2 PRDX2 PTGES3 PTMA RAVER1 RPL37A RPS8 S100A7 SDHB SF3B6 SNU13 SRC SURF4 SYMPK TFG TSPAN8 UBXN4 UNC13D WFS1 XRCC5 YBX3 YWHAB

Column: mmc3.xlsx-RPE_biological_process-Unnamed_338
Genes (78): AAMDC ALDH1A3 ALDH1L1 ALG9 ANK3 AP1G1 API5 APPL1 ATP6AP2 BAX CAND1 CAT CBX8 CCN2 CMAS CNP CNTNAP1 COL4A1 COTL1 CPSF7 CRELD1 CRKL CST3 DBN1 DDAH2 DDX17 DUSP3 DYNLL1 EGFR EIF4A3 FLNA GFM1 GFUS GNAS GNPDA2 HDAC1 HMGCL HSP90AB1 HSPB1 IDUA IWS1 KRT16 MSN MTAP MTOR NAT10 NES NPM1 NR2C2 NUP205 PABPN1 PAF1 PGK1 PLA2G15 POLR2E PRDX6 PRPF19 PRPF31 PSAT1 PSMD5 PTK2B PTK7 RPL31 S100A9 SART3 SERPINF1 SF3A2 SH3GLB1 SIRPA SPTAN1 SRSF4 SSB TAPT1 TFIP11 THOC1 TRAM1 VPS13C YBX3

Column: mmc3.xlsx-RPE_biological_process-Unnamed_339
Genes (77): ABCC1 ABR ACTN1 ALDOC ANXA1 ANXA7 AP2M1 ATP6V1G1 CARS1 CDIPT CERS1 CFL1 CLTA COL12A1 CPSF1 CSTF1 CYP2U1 DAG1 DNAJC3 DNASE1L1 DSP DUT ELAVL1 F11R FN1 GAPDH GSK3A GSTP1 HARS2 HLA-B HNRNPL HSP90AB1 IGF2BP3 IPO5 KPNB1 NCAM1 NCCRP1 NDUFA6 NOS1AP NRP2 NUP35 PALS1 PCYOX1L PDCD4 PPP2R1A PRDM16 PRDX1 PRKCD PSAT1 RAB10 RAB35 RBM4 RIDA RPL21 RPL31 S100A9 SCRN1 SDHB SEC61A2 SERPINA3 SMU1 SNX12 SRC SRM SSB STT3B STXBP1 SURF4 TCERG1 TFAM TIMM44 TMED2 VBP1 VCL VPS26B WDR77 YWHAH

Column: mmc3.xlsx-RPE_biological_process-Unnamed_340
Genes (79): ABCE1 ACOT7 ADD1 ADH5 AK5 AKAP8L ALYREF AP1M1 AP2B1 AZGP1 BAX CCT8 CD47 CDC50A CPSF2 CRB2 CREB1 CRYAB CTSH CTSZ CUL1 DAB2IP DDAH2 DLG3 DPP7 EGFR EPHB2 ERLIN2 FAF2 FLRT3 GBP1 GDI2 HNRNPU IDH3B IQSEC1 KRAS LCMT1 MAPK3 MLYCD MYH10 NAMPT NAPRT NIBAN2 NIPBL NME1-NME2 NMNAT1 NXN PDHX PDK2 PLPP6 PLXNB3 PMPCB POLR2A PPP1CA PRPF40A PYCR2 RAB18 RAB35 RAB38 RBP1 RHOB ROMO1 RPL31 RPS16 S100A10 S100A9 SGTA SIN3A SIRPA SNAP29 SRC STX8 SYT17 TARDBP THOC1 TRA2A USP5 YWHAB ZNF207

Column: mmc3.xlsx-RPE_biological_process-Unnamed_341
Genes (77): AGPAT2 AP2B1 AP2M1 ATIC ATP6V1G1 BDH2 BUB3 C3 CAPZA1 CEBPB CHCHD2 CPSF2 CREB1 CRKL CTSH DAAM1 EPHB2 FRZB GAPDH GBA2 GFRA2 GLUD1 GSK3A HMGCL HNRNPU IDH1 IGFBP5 JAM2 JUP KHSRP LIMS1 LTBP2 MAOB MAPRE3 MAVS MIF MOSPD2 MTOR MYRIP NAT10 NDUFV2 NONO NPM1 OC90 PALS1 PFKP PGAM1 PLP1 PPP2CB PSAT1 RAB14 RABGGTA RANBP2 RBM26 RFC1 RPL30 RRBP1 S100A10 SDCBP SERPINB6 SLC12A2 SNAP23 SNRPA SPR SRC SSB TARS1 TBCD TCIRG1 TGFB2 TPD52L1 UGP2 VMA12 VPS54 WARS1 WASL XRN2

Column: mmc3.xlsx-RPE_biological_process-Unnamed_342
Genes (74): ACAD8 ACOT7 AGK ALCAM ALDOA ALKBH5 AP1M1 AP2M1 APRT ARFGEF2 ATIC ATP8A1 BAX BGN BRD4 CAB39 CAMK2B CLIC4 CNTN1 COL4A1 DDAH1 DDX3X DKC1 ECHDC3 EIF4G2 EPHB2 FAF2 FECH FLRT3 GDA GLDC GSK3A H1-10 HSPA4 IGFBP5 ILF3 LMAN1 MAD2L1 MAOA MAPK1 MFAP2 MTA2 NDUFS7 NIT2 NUDT21 PACSIN1 PADI2 PAF1 PDLIM7 PFN1 PGM1 POGLUT1 POLDIP3 PPP1R10 QKI RAB2A RAB5A RANBP2 RIDA RPL31 RTN4IP1 SEC61A2 SFPQ SFRP5 SLC30A1 SMARCA4 SNRPC SUDS3 SUN1 SYNGR3 TFPI2 THBS1 TRAM1 UQCRB

Column: mmc3.xlsx-RPE_biological_process-Unnamed_343
Genes (71): AARS2 ABI2 AEBP1 AKR7A2 ANXA1 APRT ATIC CAT CLIC1 CPPED1 CPSF2 CROCC CSE1L DAGLB DCAF1 DDX39B DDX5 DNM1L FLNA GBA2 GFPT1 GOLGA4 GPI GTF3C1 GYG1 H1-5 HLA-C HNRNPL HSP90AB1 IGF2BP3 IRF2BPL KDM1A KIF2A KRT19 LRPPRC LTBP2 MAN2B1 MFGE8 MYH11 MYH9 NAMPT NFIC NMNAT1 NOG NUP35 PCNA PDCD4 PPP1R7 PRKCD QDPR RAB6B RABL3 RBM4 RNMT RPL18 RPL6 RPS16 SEMA3B SLC23A2 SPTBN2 SRRM2 SURF4 TBL2 THY1 TMED10 TMED2 TPR TUBA4A UFL1 VPS4A YWHAE

Column: mmc3.xlsx-RPE_biological_process-Unnamed_344
Genes (73): AASS ABCE1 AGRN AKAP12 ANK3 ANP32E ANXA1 ATIC ATP6AP1 ATP6AP2 CAVIN1 CCT3 CFL1 CTSC DAB2IP DPP7 ECHDC3 FABP5 GPD1L GSPT1 GSTM2 GSTM3 GTF2I HLA-A HNRNPK IQGAP1 KRT7 LONP2 MAOB MAP1B MDK MLYCD MYRIP NDUFA12 NDUFB3 NIPBL NUP54 PDHA1 PEBP1 PFN2 PGM2 PGM5 PNPO POLR2G PPP3CB PRDX6 PRNP PYGL RAD23B RAP2A RBM17 RPTOR SCRIB SF3A2 SMARCA4 SNAP23 SNU13 SNX4 SPCS2 SPTAN1 SRP9 STXBP2 SUPT4H1 SURF4 TGFB2 THOC2 TMED4 TRAM1 TSPAN14 TWF1 UCHL1 UQCRQ UTRN

Column: mmc3.xlsx-RPE_biological_process-Unnamed_345
Genes (73): AEBP1 AGPAT2 AGRN ALDOA APEH APP APRT ATP6V1D CD9 CLSTN1 CRYAB CYP27A1 DCTD DDAH1 DDX5 DHX9 DUSP3 EIF4A3 FOLR1 FTL GDA GLUL GPD1L HLA-B HMGA1 HNRNPLL HPRT1 HSPA4 IK IPO5 LMAN1 LMOD1 MARK2 MBOAT7 MDK MTAP NDUFB1 NPM1 NUDT21 NUMB NUP160 NUP205 PAFAH1B1 PCBP1 PDHA1 PPP1R10 PRPF19 PTGIS PTPRA PYCR2 RAB2A RBM15 RFC4 RFLNB RPL26 SCARB2 SDCBP SERPINA1 SET SLC23A2 SORBS3 STX8 STXBP1 SYMPK SYNE2 TFIP11 TMED2 TMED7 TPM1 TTR VPS26B XPO7 YWHAE

Column: mmc3.xlsx-RPE_biological_process-Unnamed_346
Genes (75): ABCE1 ACTN4 ACYP1 ALDH1A3 ALDH1L2 ALDOC ANXA1 ANXA3 APPL1 ATP1B1 ATP6AP2 ATP6V0A1 CARS1 CELSR2 CKAP4 CSE1L CSRP1 DBNL DDX42 DEK DUSP3 EEF2 EFTUD2 ELAVL1 ENO2 ERMN FHL2 FLNA FLRT3 GDA GFPT1 GJA1 GNAQ GPRC5B HLA-B HNRNPU MLYCD MTAP MVP MYO7A MYOF NAPRT NIBAN2 NME1-NME2 PC PCNA PDHA1 PFKM PRKCB PRNP PSME2 RHOBTB3 RPL27 RPL6 SEC61A2 SERPINB9 SF3B3 SNRPB2 SNX4 SPTAN1 SSR1 STXBP2 SUPT4H1 SURF4 TARDBP THBS1 THOC1 THOC2 TMED10 UBXN6 UCHL1 VEZF1 WDR5 XRCC5 YBX3

Column: mmc3.xlsx-RPE_biological_process-Unnamed_347
Genes (74): ABCA7 ABCB7 AGRN ALDH3A2 AP2A1 APRT ASS1 ATP6AP2 BSG C3 CAMSAP3 CARS1 CD9 CLSTN1 CPD CPSF2 CRK CSTB DDX41 DYNLL1 F11R G6PD GBP1 GPI GTF3C2 HMGA1 HNRNPU HSPB1 IDH3B IPO7 ITGA6 KPNB1 KRT1 LRPPRC MAN2B2 MGP MMP14 MTAP NAXE NDUFS4 NIT2 NUP62 PCNA PDHX PLBD1 PPIH PRDX2 PRPF40A PTK2B PTPRA PYGB RAB10 RAB14 RAB2A RALY RANBP2 RAP2A RDH10 RFC5 RHOB SHANK2 SHMT2 SRP9 STRAP SUPT5H TWF1 UGGT1 USP14 VDAC1 WFS1 XRCC6 YWHAB YWHAG YWHAZ

Column: mmc3.xlsx-RPE_biological_process-Unnamed_348
Genes (74): AGRN ANGPTL4 ATP6AP2 AZGP1 BAX BCKDK BST2 C3 CARS1 CAT CDC50A COL4A2 COX4I1 CREB1 CSE1L CTSZ DAAM2 DAB2IP DDT DDX5 DNAJC3 DPYSL2 DUT ECI1 EIF4H EMILIN1 FECH FLRT3 GAPDH GBE1 GPX4 HLA-A HSP90AA1 IK ITGA6 LNPK LONP2 LPCAT1 MYRIP NPM1 NUDT16L1 NUP210 NUP54 PADI2 PEBP1 PFKP PRNP PSMA7 PTGIS PTPRD PTPRF PTPRK RAB33B RANBP1 RBM42 RPL37A RTN4 SARS2 SBDS SERPINA3 SLC35B2 SPCS2 SPTAN1 SSB STIM1 STX8 STXBP1 STXBP2 SV2A TRAPPC8 VASP WDR1 YBX3 YWHAH

Column: mmc3.xlsx-RPE_biological_process-Unnamed_349
Genes (72): ABCA7 ACTN4 AGRN AHCY ALDOA AP2M1 ASPH ASPSCR1 BANF1 CAMK2A CAPN1 CDK11B CNP CNPY3 COL1A2 CYP1B1 DDB1 DSP EIF3B ETFB FECH GAPDH GLDC GNAS GOLGA2 GSTM2 GSTO1 HLA-C HSD17B4 HSPA4 IDH3B IGFBP5 ILK IQGAP1 KPNB1 LAMB2 LANCL1 LIPG MAVS MBOAT7 MYLK NCSTN NDUFS6 NDUFS7 NME1-NME2 NUP58 OC90 P2RX4 PIAS1 PIN1 POLDIP3 POLR2E PRDX2 PRKCB PTPRD RAMAC RBM4 RPS16 S100A6 SCARB2 SERPINA1 SF3B1 SGCD SRC SUN1 SYMPK THY1 UBE2K UCHL1 WFS1 XRCC5 YWHAE

Column: mmc3.xlsx-RPE_biological_process-Unnamed_350
Genes (73): ACADS AIFM2 ALYREF AMFR ANXA1 APP ARF5 ATIC ATP6AP1 BAX BST2 CAV1 CD151 CFL2 CNTNAP1 DBNL EGFR EHD1 EIF2B1 EMILIN1 FOLR1 GALK1 GDI2 GSPT1 GSTP1 HIP1 HSP90AB1 IL33 IPO5 JUP LGALS3 LONP1 LTBP3 MAD2L1 MAP4 MTAP MTOR NDUFA10 NDUFV3 NME1-NME2 NPC1 PAFAH1B2 PFKP PGRMC1 POLR2A POLR2G PPT1 PRPF19 QPRT RBM14 RBM17 RCC1 RFC1 RPL6 SEMA4B SLC12A7 SPCS2 SRSF9 STXBP1 SYNGR3 TGFB1I1 TIAL1 TMED10 TRIM28 TRIOBP U2AF2 UBA2 UBE2K UCHL1 VPS4A XRCC5 YWHAE YWHAG

Column: mmc3.xlsx-RPE_biological_process-Unnamed_351
Genes (75): AASS ABCC1 ABHD16A ACTN4 ALDOA ANXA5 APP CAND1 CLIC4 COL5A1 CTSH CUL3 CUX1 DCD DHCR7 EXOSC6 FKBP4 FLNA FTL GLDC GPS1 GRPEL1 HINT1 HNRNPLL HPRT1 HYOU1 IGFBP5 ILF2 INSR JUP KIF2A LIN7C MOSPD2 MTOR NAGK NASP NDRG1 NDUFB3 NIT2 NUP35 PHGDH PICALM PPL PRKDC PSMA6 PSMB6 PTGIS PTK2B PTPRA PTPRD RAB10 RAB14 RAB33B RAB6B RBM39 RPL13 RPL37A RRAS RTN4 SART3 SORCS2 SRP9 SRRT STT3A TOP2B TP53BP1 TRIM28 USP14 VMA12 VPS4A WDR1 WDR77 XRCC5 YWHAE YWHAH

Column: mmc3.xlsx-RPE_biological_process-Unnamed_352
Genes (71): AARS1 ABCB6 ABCE1 ACTN1 AP2M1 ASPSCR1 ATP1B2 ATP2B2 ATP8A1 CD46 CKAP4 CLTB CNTNAP1 CST3 CSTA CTR9 CYRIB DCLK1 DYNLL1 EFR3A EFTUD2 FLNA FOLR1 FUS GDA GFM1 GFPT1 GLDC GNAQ GNAS GPX1 HNRNPF LAMA2 LAMA5 LDHB LONP2 LSM14A MACROH2A2 MDK NAMPT NDUFB8 NME1-NME2 NR2C2 NUP107 NUP54 PADI2 PDCD4 PEPD PIN1 PLXNA1 PPP1R9B PRKCD PTGES3 PTGIS PTN QPRT RAB33A RAB33B RAB5A RAP1GDS1 RFC4 SART1 SEH1L SMC3 SMPDL3B SRP19 STX8 TWF2 USP14 VAMP3 XRCC5

Column: mmc3.xlsx-RPE_biological_process-Unnamed_353
Genes (71): AARS2 AASS ACBD5 ACYP1 ADSS2 AGL ALG9 APRT ASH2L ATXN10 CAPN1 CCAR2 CCNA2 CCT2 COL11A1 CPPED1 CROCC DCTN1 DEK DNAJC3 DSC1 ERBIN FAF2 FOLR1 GPM6A GPX1 GSTP1 HSP90AB1 HSPB1 IGF2BP3 IRF2BPL KRR1 MAP2K4 MARK2 MTOR NCAM1 NIBAN2 NME1-NME2 NPM1 NRP2 NUP205 NUP93 OC90 PACSIN1 PDCD6IP PDGFRB PDK1 PKP2 PRKCB PRKCD RAB10 RAC3 RAP2A ROMO1 RPL13 RPL6 SCAF4 SIRPA SLC35B2 SNRPA1 SOD3 SPINT1 STRAP TCIRG1 TFAM TGFB1I1 TOLLIP U2AF2 VDAC1 WASL YWHAQ

Column: mmc3.xlsx-RPE_biological_process-Unnamed_354
Genes (73): ALDH1A1 ALDOA ALDOC ALYREF ANK3 ANP32A APPL1 ATP6AP2 C3 CD9 CLU CTBP1 DCLK1 DDX23 DDX3X DDX46 DYNC1LI2 EGFR FOLR1 FSCN1 GAP43 GLUL GUK1 HAAO HACD3 HDAC1 HSP90AB1 HSPA2 IK INPP5K ITIH5 KDM1A KRT77 LGALS3 MT-ND1 MYH10 MYO7A NFIX NR2C2 NUDT21 NUP54 PAFAH1B2 PARP1 PC PGM2 PIAS1 PLBD1 PLXNA1 PLXNB2 PPP1R10 PPP3CB PRKAR2A RAB18 RPL13 RPL4 SCARB2 SCPEP1 SEC61A2 SERPINA3 SERPINF1 SIN3A SLC27A2 SNRPD2 SORBS3 SOSTDC1 SPCS3 SRSF1 SRSF9 TAP2 THOC2 VCL YWHAB YWHAG

Column: mmc3.xlsx-RPE_biological_process-Unnamed_355
Genes (73): ALDOA ANXA1 ARFGAP1 BST2 C3 CAB39 CAMSAP3 CAPN2 CCAR1 CCT2 CD9 CLTB CNP CPSF1 CPSF2 CRB2 CSNK1G2 CSTB CTNNB1 DDX17 DSP EXOSC4 FECH FERMT2 GPD2 GRPEL1 IDUA JUP KPNB1 KRAS LSS MANBA MLYCD MPST MT-ND4 MTOR MTREX NDUFA7 NIPBL NIT2 NME1-NME2 NONO NUCKS1 PADI2 PARK7 PARP1 PCDH7 POLDIP3 PRDX1 PRKCB PRKCD PRPF40A PTGIS QPRT RAB33B RALA RIDA RPA1 RPL30 RPL4 SDCBP SIRPA SLC35B2 SPON2 SPTAN1 SRP14 STXBP1 TARDBP TMED1 TRA2B UBAC2 VAPB XRCC5

Column: mmc3.xlsx-RPE_biological_process-Unnamed_356
Genes (70): ACAT2 ALDH3A2 AP2M1 ASPSCR1 BAX BCKDK C3 CAND1 CEBPB CRAT CTNNB1 CTSC DDB1 DDT DYNC1LI2 EIF4G2 EPHB2 EXOSC10 EXOSC6 FKBP1A GDI2 GJA1 GNPDA2 GPRC5B HARS2 HLA-C HNRNPA0 IARS2 ITGA3 LGALS3 MACF1 MAP2K2 MATN2 MBOAT7 MVP MYRIP NME1-NME2 NUP93 NXF1 PC PI4KA PICALM PLAA POR PPP1R9A PPP3CB PRDX1 PREB PSMC5 PTK2B PTK7 RIDA RPL37A RPS8 RRAS SCARB2 SDCBP SNAP29 SRC SSRP1 STXBP1 TCIRG1 TFIP11 TGFB1I1 TIMP3 TPR UQCRC2 USP39 XRCC5 ZCCHC3

Column: mmc3.xlsx-RPE_biological_process-Unnamed_357
Genes (70): AKAP12 ALDOA ALYREF BAIAP2 BAX CAMK2A CDC73 CLIC1 CLU CRK CYB5R1 DCLK1 DCN DCTN2 DLG3 DYNLL1 EIF4A3 G6PD GBA2 GNL1 GRPEL1 H1-0 HAGH HNRNPD HNRNPF HSD17B14 HSPA4 KRAS LIN7A LRPAP1 LRPPRC MAD2L1 MAGI2 MAPK3 MDK MOSPD2 MYH9 NAT10 NDUFA10 NIBAN1 NIBAN2 NIT2 NME1-NME2 NUP155 PAFAH1B1 PALLD PDCD4 PIN1 PLXNA1 PRPS2 RDH5 RPL18 RPL4 SART3 SERPINB6 SERPINF1 SIN3A SLC27A2 SMARCC2 STT3B TGFB2 THBS1 THY1 TRAPPC1 U2AF2 U2SURP UGGT1 YWHAG YWHAZ ZC3H11A
